Gene lists read by software from the paper's tables and supplementary files (Rummagene). Names were converted to human gene symbols, whatever the organism studied; row order is not kept.

Genes (49): ADORA2A, AREG, BMP2, CASS4, CCL2, CCL20, CCL7, CCL8, CD3E, CD74, CHRNA7, CSF2, CSF3, CXCL1, CXCL2, CXCL3, CXCL6, CXCL8, DOK3, EFNB2, EPHA7, EREG, FGF5, FRS3, HILPDA, HNF4A, ICAM4, IL1B, IL1RN, IL6, LIF, LILRB5, NAMPT, NDP, NR0B1, NR1I3, NRG3, NTF4, OR12D2, OR13J1, OR52N2, PDE4D, PTPN2, RTP1, STC1, TACR1, TAS2R4, TAS2R40, TULP1
Column: MI2015-436067.nxml--Gene_symbol
Caption: inflammation and immunity. In contrast, several downregulated genes were categorized as receptors for ligands (**Table 2**)  IL-17-responsive genes in synovial fibroblasts form TMJUpregulatedMolecular functionChemokine activityCCL8CXCL1CXCL2CXCL3CXCL8CCL20CXCL6CCL7CCL2Cytokine activityAREGNAMPTBMP2NDPCytokine receptor bindingCSF2IL-6CSF3LIFIL1RNIL1BGrowth factor activityNTF4NRG3Growth factor receptor bindingEREGFRS3FGF5G-protein coupled receptor bindingADORA2ARTP1PDE4DReceptor bindingEPHA7ICAM4STC1CD74HILPDAEFNB2DOK3PTPN2DownregulatedSignaling receptor activityHNF4ACASS4NR0B1NR1I3Transmembrane signaling receptor activityTACR1CD3EOR12D2OR13J1LILRB5OR52N2TAS2R40TAS2R4CHRNA7TULP1

Paper: PMC4709758
